Gene lists read by software from the paper's tables and supplementary files (Rummagene). Names were converted to human gene symbols, whatever the organism studied; row order is not kept.

Genes (15): SRC, STK11, GNAS, BRCA2, FGFR3, NF1, PIK3R1, KIT, JAK2, EGFR, KRAS, PIK3CA, ERBB2, NF2, FGFR2
Column: MGG3-5-336-s006.xlsx-Table_S13-Unnamed_3
Caption: above 99% at depths of 10 (DP10), 20 (DP20) and 50 (DP50) reads (Table **S1**)  Table S1. Total callabilities in ONCOgenics v1 and v2. Table S2. Callabilities at “poor” regions in ONCOgenics v1 and v2. Table S3. Total callabilities in ONCOgenics v3 and v4. Table S4. Variants detected in tumor #1 (white background) and tumor #2 (gray background). All the detected variants were validated by Sanger sequencing (PPV = 100%; 82/82). Table S5. Variants previously identified by SNP‐arrays in two patients and used to calculate the sensitivity of the platform on mixtures of two tumors originated from the same patients. Table S6. Positions previously identified as negative by SNP‐arrays in two patients and used to calculate the specificity of the platform on mixtures of two tumors originated from the same patients. Table S7. High homology regions affecting PMS2 exons (as per Mandelker et al.). Table S8. PMS2 variants called after aligning ONCOgenics Germline™ results against the whole reference genome. Table S9. Potential PMS2 variants called in the exon 11‐3′UTR interval after aligning ONCOgenics Germline TM results against the PMS2 locus alone. Table S10. ALK, ROS1 and RET translocations analyzed by ONCOgenics v4. Table S11. Q/N ratio of libraries with DNA extracted from formaldehyde‐fixed specimens. Table S12. True somatic versus germline origin of 68 variants reported in 6 Foundation One tests. Table S13. Somatic alterations associated with approved targeted cancer therapies reported by Foundation One/One Heme tests performed on samples from 23 patients of our clinic  Click here for additional data file

Paper: PMC5511795
